Source: Rummagene, which extracts columns of genes from supplementary tables. Genes are given as human symbols even where the study used another organism, and not in the table's order.

Genes (314): ABCA1, ABHD16A, ACSL1, ADCY3, ADGRE1, ADM, AGO2, AGTRAP, AKIRIN2, ALOX5AP, ALPL, ANAPC15, ANKRD22, ANKRD33, ANKS1A, ANXA1, ANXA3, APMAP, AQP9, ARG1, ASPM, ATL3, ATOX1, ATP5F1E, ATP6V1D, B4GALT5, BASP1, BATF, BCAT1, BCL3, BCL6, BLOC1S1, BPI, BRI3, BRSK1, BST1, BTBD10, C1QA, C1QB, C1QC, C3AR1, C5AR1, CA4, CCL3, CCL3L3, CCM2L, CCNB2, CD163, CD177, CD55, CD58, CD63, CDA, CDCA5, CDK1, CDK16, CEACAM1, CEACAM6, CEACAM8, CEBPB, CENPW, CETP, CHUK, CKAP4, CKS2, CLEC1B, CLEC4D, CLEC4E, CLEC5A, CMTM6, CNIH4, CNPPD1, CORO1C, CPD, CREG1, CRISPLD2, CSTB, CTSA, CTSD, CTSG, CTSL, CYP1B1, CYSTM1, DDIAS, DDIT4, DEFA1, DEFA1B, DEFA3, DEFA4, DNAJA1, DPH3, DRAM1, DUSP1, DUSP3, DYNLT1, DYSF, EBI3, ELANE, ERO1A, ETS2, EXOSC4, F5, FAM20A, FBXL20, FCER1G, FCGR1A, FHIP2A, FKBP4, FKBP5, FLOT1, FLVCR2, FOLR3, FPR2, FRRS1L, FTH1, G0S2, GADD45A, GAPDH, GBA1, GCA, GLA, GLRX, GNA15, GNS, GPR137, GPR141, GPR84, GSTO1, GYG1, GZMB, H1-2, H2AC18, H2AC20, H2BC12, H2BC21, H2BC5, H3C6, HAVCR2, HK3, HMGB2, HMMR, HMOX1, HP, HSPA1B, HSPB1, IDH1, IDI1, IFITM3, IFNG, IFNGR1, IL18R1, IL18RAP, IL1R2, IL27, IRAK2, IRAK3, ITGAM, KCNE1, KCNJ2, KIAA1210, KIF1B, KLHL2, LAG3, LAMTOR3, LCN2, LDHA, LDLR, LHFPL2, LILRA3, LILRA5, LILRB2, LILRB3, LMNB1, LRRN1, LTA4H, LTF, LY96, MAD2L2, MAN2A2, MANF, MARCO, MCEMP1, MCTP2, MELK, METTL9, MMADHC, MMP8, MMP9, MMRN1, MPO, MSRB1, MSRB2, MT1G, MTARC1, MTF1, MTPN, MYBPC3, MYL6, NABP1, NAMPT, NBEAL2, NCAPG, NDUFA6, NDUFB3, NDUFV2, NFIL3, NFKBIA, NLRC4, NQO2, NRDC, NUCB1, NUSAP1, ORM1, OSCAR, PADI4, PFKFB2, PFKFB3, PGD, PGLYRP1, PGS1, PHTF1, PLBD1, PLIN2, PLK1, PLOD1, PNPLA1, PPBP, PRC1, PRDX1, PROS1, PSMA6, PSTPIP2, PYGL, RAB10, RAB32, RAB5IF, RAPGEF5, RETN, RGL1, RGL4, RIT1, RNF144B, ROPN1L, RPS24, RRAGD, RRAS, RTCA, S100A12, S100A8, S100A9, S100P, SAMSN1, SAT1, SCD, SELENOM, SERPINB1, SH3GLB1, SIGLEC5, SLA, SLAMF8, SLC1A3, SLC22A4, SLC2A14, SLC2A3, SLC36A1, SLC39A8, SLCO4A1, SLIRP, SLU7, SMPDL3A, SORT1, SPPL2A, SQOR, SRGN, SRPK1, STAB1, STK3, STOM, STXBP2, SULT1B1, TCF7L2, TCN1, TCN2, TDRD9, TIMP1, TK1, TLN1, TLR5, TMA7, TMT1B, TNFAIP3, TNFAIP6, TNIP1, TNIP3, TOP2A, TPST2, TPX2, TRIB1, TSHZ3, TSPO, TUBB4A, TUBB4B, TXN, UBALD2, UBTD1, VAMP5, VCAN, VNN1, YWHAH, ZBED2, ZDHHC19, ZMPSTE24, ZNF106, ZNF438
Column: 12936_2022_4374_MOESM11_ESM.csv--Unnamed_1
Caption: to 1 between malaria-infected and noninfected control individuals in the discovery datasets (Additional file **11**)  Additional file 11: Table S2. The upregulated genes in malaria-infected relative to noninfected individuals in the discovery datasets

Genes (468): ABHD14B, ABHD15, ACACB, ADGRG5, ADRB2, AGAP6, AGO3, AGPAT5, AKAP17A, AKR1C3, ALDH9A1, ALKBH8, ANAPC16, ANXA2R, AP1S2, APEX1, APRT, ARHGAP45, ARHGEF18, ARHGEF6, ARK2C, ARL14EP, ARL2BP, ASTE1, ASXL2, ATP6V0E2, AXIN2, B3GALT6, BBS2, BCL11A, BCL9L, BEND5, BIN1, BLCAP, BLOC1S4, BOD1, BRAT1, BRD2, BRD3, BTF3L4, BTN3A3, BUD23, C11orf21, C12orf57, C14orf93, CA5B, CACNA2D3, CACNA2D4, CARD11, CBX7, CC2D1B, CCDC12, CCDC174, CCDC92, CCR7, CCSER2, CD1C, CD247, CD27, CD300LB, CD6, CD79A, CD79B, CD96, CDK2AP1, CELF2, CEP68, CEP85L, CFAP410, CHMP7, CIB1, CIRBP, CLC, CLEC16A, CLMB, CNNM3, CNST, COG2, COQ8A, CPSF7, CRTC3, CRYL1, CSNK1G2, CTC1, CTDSP2, CTSO, CUEDC1, CXCR5, CYB561A3, CYTH1, DBP, DCANP1, DCTD, DDX46, DEF6, DET1, DGCR6, DHRS3, DIMT1, DMAC1, DMAP1, DNAJA3, DNASE1L3, DNLZ, DNMT1, DPF2, DUS3L, DUSP14, E4F1, EBF1, EEF2K, EEIG1, EFCAB14, EIF2B5, EIF3D, EIF3F, EIF3G, EIF3H, EIF3L, EPHB6, EPHX2, ESYT2, EVL, EXOSC10, FAAP100, FAM117B, FAM13B, FAM168B, FAM43A, FBL, FBXL12, FBXO21, FCER1A, FCER2, FCHO1, FCHSD2, FCMR, FHIT, FLT3LG, FMC1-LUC7L2, FN3KRP, FNBP1, FNBP4, FNTA, FOXO1, GAL3ST4, GARRE1, GATA3, GEMIN4, GIMAP1, GIMAP5, GIMAP7, GLOD4, GMEB2, GNG7, GORASP2, GPBAR1, GPD1L, GPR18, GPR183, GSE1, GTPBP6, GZMM, HDC, HDHD5, HEATR1, HERPUD1, HLA-DMA, HLA-DMB, HLA-DOB, HLA-DPA1, HLA-DPB1, HNRNPA0, HSD17B8, HSF2, HSH2D, HVCN1, ICAM2, ID3, IL10RA, IL7R, IMP3, INTS9, IST1, ITPKB, JADE2, JMJD8, KANSL2, KAT2A, KDM1A, KLF13, KLHL3, KLRB1, KLRF1, LDHB, LDLRAP1, LEF1, LEPROTL1, LGALS2, LIME1, LPXN, LRFN3, LRPPRC, LRRC14, LRRN3, LTB, LTO1, LY9, LYRM4, MAL, MALT1, MAN1C1, MAP3K7CL, MARCKSL1, MBP, MCUB, MED1, MED29, MEF2C, MFNG, MGMT, MICOS13, MIEF1, MORN3, MRM3, MRPS6, MSANTD2, MTRFR, MXD4, MYCBP2, MYO9A, NAT9, NCOR2, NCR3, NDE1, NEK8, NELFCD, NELL2, NIBAN3, NIP7, NIPAL3, NKTR, NLRP1, NME3, NMRAL1, NMT2, NOA1, NOP53, NOSIP, NPAT, NPRL2, NREP, NSMF, NUDT16L1, OCIAD2, OGFRL1, ORC3, OSBPL10, OXA1L, P2RY10, P2RY8, PAFAH2, PAGR1, PAQR8, PASK, PCED1B, PCSK5, PDCD2L, PDCD4, PDZD4, PEBP1, PI16, PID1, PIK3IP1, PLA2G4B, PLEKHA1, PLEKHB1, PLEKHG3, PLSCR3, PMPCA, PNOC, POLE3, POLRMT, PPFIBP2, PPIA, PPP1R2, PPTC7, PRKCB, PRKRA, PRRC2B, PSMG2, PTGDR2, PUM2, RAB22A, RASA2, RASAL3, RASGRP1, RASSF7, RBL2, RBM43, RCAN3, RCC2, REV1, RFTN1, RNASE6, RNASEH1, RNASET2, RNF144A, RNF220, RNF44, RPA2, RPL10A, RPL12, RPL13A, RPL14, RPL15, RPL22, RPL4, RPL7A, RPP21, RPS2, RPS4X, RPS5, RPS6KA4, RPUSD2, RRP1, RTL10, RTTN, RUBCNL, RYK, S1PR1, SAMD3, SATB1, SCAP, SCML4, SDR39U1, SEMA4D, SERGEF, SERPINA10, SERTAD2, SETD6, SF3A3, SGK1, SH3KBP1, SH3YL1, SHISAL2A, SIDT1, SIN3A, SIT1, SKAP1, SLC16A10, SLC25A6, SLC2A4RG, SLC7A6, SLC8B1, SMDT1, SMIM14, SMIM19, SMPD3, SNRNP200, SNRPD3, SPCS1, SPNS3, SPOCK2, SRRM1, SRSF11, SRSF5, SRSF6, SSBP2, SSU72, STIM2, SUCLG2, SUN1, SUN2, SUSD3, SYNE3, SYNJ2BP, TARBP1, TATDN2, TC2N, TCEA3, TCEAL3, TCF25, TCF4, TCL1A, TENT4A, TENT5A, TESPA1, TEX10, TFB1M, TGFBI, TGFBR3, THEM6, TIMM22, TIPE1, TMEM134, TMEM150A, TMEM175, TMEM192, TMEM204, TMEM230, TMEM268, TMEM42, TMEM69, TMEM8B, TNFRSF25, TOMM20, TP53RK, TRAF3IP3, TRAPPC6A, TRIM44, TSEN15, TSEN54, TTC17, TTC27, TTC9, TUG1, TXK, TXNDC12, TYW3, U2AF1L4, UBAC2, UBE2Q2, UNK, URI1, VEZF1, VIPR1, VPREB3, VPS51, WDR45B, WDR82, WHAMM, YAF2, YJU2B, YPEL1, ZBTB14, ZBTB18, ZBTB20, ZBTB24, ZBTB40, ZCCHC14, ZCCHC3, ZDHHC1, ZDHHC8, ZFP36L2, ZFP90, ZNF101, ZNF142, ZNF25, ZNF264, ZNF296, ZNF317, ZNF362, ZNF395, ZNF529, ZNF540, ZNF548, ZNF559, ZNF671, ZNF683, ZNF689, ZNF792, ZNF827, ZNF91, ZNHIT6, ZSCAN18, ZSCAN32, ZZZ3
Column: 12936_2022_4374_MOESM12_ESM.csv--Unnamed_1
Caption: control individuals in the discovery datasets (Additional file 11: Table S2 and Additional file **12**)  Additional file 12: Table S3. The downregulated genes in malaria-infected relative to noninfected individuals in the discovery datasets

Genes (767): ABAT, ABCA1, ABCB1, ABCD1, ABHD3, ABTB1, ACADM, ACAP1, ACP5, ACTG1, ACTN4, ACTR3, ADA2, ADAM12, ADAM28, ADAM8, ADAMTS12, ADAMTS3, ADCY9, ADGRE1, ADGRE3, ADRM1, AHCYL1, AHCYL2, AHNAK, AHSA1, AICDA, AIF1, AIM2, AKNA, AKR7A3, AKT3, ALCAM, ALDH1A2, ALDH3A2, ALDH9A1, ALOX15, AMPD2, AMT, ANK1, ANKRD22, ANXA5, APOBEC3A, APOL3, AQP3, AQP9, ARHGAP10, ARHGAP15, ARHGAP25, ARL1, ASB2, ASGR1, ASGR2, ATIC, ATM, ATP10D, ATP5F1A, ATP5F1B, ATP5MG, ATP6V1A, ATP6V1B2, AXL, B3GALNT1, B3GALT2, B3GAT1, BACH2, BASP1, BBS12, BCL11B, BCL2, BCL2L1, BCL6, BIRC3, BIRC5, BLK, BMI1, BRIP1, BST1, BST2, BTN2A2, BTN3A2, BTNL8, BZW2, C1GALT1C1, C1QB, C1QC, C1orf162, C1orf54, C2CD4A, C2CD4B, C3AR1, C5AR2, C5orf15, CA2, CALD1, CAMTA1, CAPG, CAPZA1, CARD8, CASP3, CASP5, CASQ1, CAVIN2, CBX6, CCDC88A, CCL1, CCL13, CCL14, CCL18, CCL20, CCL21, CCL23, CCL26, CCL3L1, CCL3L3, CCL4, CCL5, CCNA1, CCNA2, CCNB1, CCR2, CCR5, CCR7, CCR9, CCT6B, CD101, CD109, CD14, CD151, CD160, CD180, CD19, CD1D, CD2, CD200, CD207, CD209, CD22, CD27, CD300E, CD300LB, CD300LF, CD302, CD33, CD36, CD37, CD38, CD3D, CD3E, CD3G, CD4, CD40, CD47, CD48, CD52, CD53, CD55, CD59, CD6, CD63, CD68, CD69, CD7, CD70, CD72, CD79B, CD83, CD84, CD86, CD8A, CD96, CDA, CDC25C, CDC5L, CDC7, CDH2, CDH3, CDHR1, CDK5, CDK5R1, CDKN3, CEACAM3, CEACAM8, CEBPA, CENPF, CETN3, CFHR3, CFL1, CFLAR, CFP, CHRM3, CHST12, CHST15, CLCN5, CLEC10A, CLEC17A, CLEC1A, CLEC4A, CLEC4C, CLEC5A, CLEC7A, CLEC9A, CLIC2, CLIC3, CLTB, CMA1, CMKLR1, CNPY3, CNPY4, CNR1, CNR2, COL23A1, COL4A1, COL4A4, COL5A3, COX7A2L, CPA3, CPM, CR2, CREB1, CREB3L4, CREB5, CRTAM, CRTC2, CRTC3, CRYBB1, CSE1L, CSF1, CSF1R, CSF2, CSF2RA, CSF3R, CSNK2A2, CSRP2, CSTA, CSTB, CTBS, CTPS1, CTSD, CTSG, CTSS, CTSZ, CXCL1, CXCR1, CXCR2, CXCR4, CXCR6, CYBB, CYLD, CYP27A1, CYP27B1, CYRIA, CYTH1, DAB1, DAB2, DACH1, DAPK1, DAPK2, DAPP1, DARS1, DAXX, DAZAP2, DBNL, DCAF12, DDX17, DDX55, DEPDC5, DGKH, DHFR, DLC1, DLEU7, DLL4, DNAJC12, DOC2B, DOCK9, DPP4, DPYD, DRC2, DUSP14, DUSP2, DUSP6, DYNLL1, DYRK2, EGR3, EIF1, EIF3M, EIF4A1, ELMO2, ELMOD3, EMP1, EMP3, ENC1, ENG, ENPP1, ENTPD5, ERBB3, ESCO2, ETS1, EVI5, EXO1, EXOC6, EXOSC9, EZH2, F11R, F12, F13A1, FABP1, FABP5, FADD, FASLG, FBXO30, FCAR, FCER1A, FCER1G, FCGR1A, FCGR2A, FCGR2B, FCGR2C, FCGR3A, FCGR3B, FCN1, FCRL1, FCRL2, FCRL3, FCRL4, FCRL5, FCRL6, FCRLA, FERMT3, FES, FFAR2, FGF18, FGF2, FGF7, FKBP4, FLT3LG, FN1, FOSB, FOSL1, FOXP3, FPR1, FPR2, FRAT2, FRMD4A, FST, FSTL1, FTL, FUCA1, FURIN, FUT4, FUT5, FYN, FZD2, FZR1, GAB3, GABARAP, GASK1B, GATA2, GATA3, GATM, GBP3, GDE1, GEMIN6, GFPT2, GIPR, GLIPR1, GLS2, GLUD1, GM2A, GMPR, GNAI1, GNG7, GNLY, GPR137B, GPR18, GPR183, GPR25, GPR27, GPR65, GPRC5C, GPSM3, GPT2, GPX1, GRB2, GREM2, GRIN1, GSS, GSTA4, GUSB, GZMA, GZMH, GZMK, GZMM, HAL, HAPLN3, HAVCR1, HDAC9, HDC, HDGFL2, HELLS, HEY1, HIGD1A, HIVEP2, HK3, HLA-DMB, HLA-DOB, HLA-DPA1, HLA-DPB1, HLA-DQA1, HLA-DQA2, HLA-E, HNMT, HOXA1, HRH1, HS2ST1, HS3ST1, HSD11B1, HSPA4, HSPA6, HSPB6, HTR2B, HUNK, HVCN1, IARS1, ICAM2, ICAM3, IDH3A, IFI16, IFITM2, IFT80, IGF1, IGF2, IGFBP5, IGSF6, IKZF1, IL10RB, IL12A, IL17A, IL17C, IL17F, IL17RA, IL17RC, IL17RE, IL18BP, IL1RN, IL21R, IL23A, IL26, IL2RB, IL32, IL34, IL3RA, IL4R, IL5RA, ILDR1, INKA2, INPP5F, IRAG2, IRF1, ISM2, ITGA2B, ITGA4, ITGA9, ITGAL, ITGAM, ITGB1, ITGB2, ITGB4, ITIH2, ITK, IVNS1ABP, KANK2, KDM4C, KIF11, KIR2DL1, KIR2DL2, KIR2DL3, KIR2DS1, KIR2DS2, KIR2DS4, KIR2DS5, KIR3DL1, KIR3DL2, KIRREL3, KLF5, KLHL21, KLHL7, KLRC1, KLRF1, KLRG1, KNTC1, KRT23, KRT80, KRT86, L1CAM, LAIR2, LAMC1, LAMP2, LAMP3, LCK, LCORL, LDB3, LGALS1, LGMN, LILRA5, LILRB5, LIME1, LIPA, LMNB1, LONRF3, LRP1, LRRC32, LRRC42, LSP1, LST1, LTC4S, LTK, MAGED1, MAK, MAN1B1, MAPK7, MARCKSL1, MARCO, MBP, MC5R, MDH1, METRNL, METTL21A, MFAP3L, MGAM, MICA, MICAL3, MICB, MINPP1, MLST8, MMD, MMP12, MMP15, MMP25, MNDA, MOCOS, MPL, MPZL1, MRC1, MS4A1, MS4A2, MS4A6A, MSRB1, MYC, MYL6B, NAA16, NCAM1, NCF1, NCOA4, NCR1, NCR2, NDUFB9, NEFL, NFATC2IP, NFKBIA, NIBAN3, NKG7, NME8, NOL11, NOS2, NOTCH3, NPL, NR4A3, NRP1, NRP2, NTRK1, NUCB2, NUF2, OFD1, OGT, OSBPL1A, P2RX5, P2RY10, P2RY14, PARVG, PDCD1, PDCD1LG2, PDCD6, PDE4B, PDE6C, PDGFRL, PDIA4, PDPN, PELO, PGGHG, PHLDA1, PHRF1, PIK3IP1, PILRA, PKD2L2, PKM, PLA2G4A, PLAU, PLEK, PNOC, PNPLA6, PORCN, PQBP1, PRC1, PRDX1, PROK2, PRSS23, PSAP, PSAT1, PSMC4, PTGDR2, PTGER2, PTGES2, PTGIR, PTGS1, PTGS2, PTRH2, RAB1A, RAB27B, RAB38, RAE1, RAET1E, RALB, RARA, RBMS3, RCSD1, RDX, REPS1, RETNLB, RETREG1, RGS1, RGS16, RHOA, RNASE2, RNASE3, RNF125, RNF128, RNF141, RPL37A, RPS24, RPS7, RPS9, RRAGD, RRP12, RTKN2, RUBCN, RUNX2, RYR1, S100A12, S100A4, S100A8, S100A9, SAMSN1, SAV1, SCG2, SDCBP, SEC14L1, SELE, SELL, SELP, SERTAD2, SETD7, SFXN3, SH2D6, SH3KBP1, SIGLEC1, SIGLEC10, SIGLEC14, SIGLEC5, SIGLEC6, SIGLEC7, SIGLEC8, SIGLEC9, SIK1, SIRPA, SIRPG, SIT1, SKAP1, SLA, SLAMF9, SLC15A3, SLC18A2, SLC25A37, SLC35B3, SLC6A4, SLC7A7, SMAD4, SMCO4, SNURF, SORL1, SOX5, SP100, SPCS3, SPIB, SPP1, SRA1, ST3GAL6, ST8SIA4, STAB1, STAC, STAP1, STAT5A, STAT5B, STEAP4, STX4, SYNM, TACSTD2, TAGAP, TAL1, TBX21, TCL1A, TEX264, TFEC, THBD, THUMPD2, TIGIT, TIMM13, TIPIN, TLR8, TLR9, TMBIM6, TMED2, TMPRSS3, TNFAIP2, TNFRSF10C, TNFRSF11A, TNFRSF17, TNFRSF1A, TNFRSF6B, TNFSF14, TNIP2, TOGARAM2, TOX4, TPK1, TRADD, TRAF1, TRAF3IP2, TRAT1, TREM1, TREM2, TREML1, TREML4, TRIB2, TSLP, TXNIP, TYRO3, UBA52, UBASH3A, UBD, ULBP1, UPK3A, UPP1, UQCRB, USP9Y, VCAM1, VIM, VNN1, VNN2, WIPF1, WNT5B, XPO6, XRCC6, YBX2, ZAP70, ZCCHC2, ZCRB1, ZEB2
Column: 12936_2022_4374_MOESM10_ESM.xlsx-Sheet1-Additional_file_10_Table_S1_The_subsets_of_genes_and_immune_cell_types_identified_from_the_ImmPort_database
Caption: representative of specific immune cell types were identified from the ImmPort database (Additional file **10**)  Additional file 10: Table S1. The subsets of genes and immune cell types identified from the ImmPort database

Paper: PMC9664782
